Gene lists read by software from the paper's tables and supplementary files (Rummagene). Names were converted to human gene symbols, whatever the organism studied; row order is not kept.

Genes (8): PABPC1 CPSF6 LMNA SLC25A5 HNRNPM DDX17 DDX5 MYH9
Column: cmar-12-3069.nxml--Sequence_Header
Caption: a newly identified tumor suppressor as the top candidate for potential interaction with NUDT21 (**Table 5**)  The Result of Mass SpectrometryCPSF6HSP72DDX5HNRPMDDX17MYH9LMNAPABPC1SLC25A5

Paper: PMC7200255
